Paper: PMC11206888
Source: Rummagene, which extracts columns of genes from supplementary tables. Genes are given as human symbols even where the study used another organism, and not in the table's order.

Column: nutrients-16-01850.nxml-Table_2-Gene_Name
Genes (10): AKT1 ALB BCL2 EGFR ESR1 HSP90AA1 PPARG PTGS2 SRC TNF
